Paper: PMC12727561
Gene lists read by software from the paper's tables and supplementary files (Rummagene). Names were converted to human gene symbols, whatever the organism studied; row order is not kept.

Column: Data_Sheet_1.docx-1-Gene
Genes (5): GAPDH, IL2, TNF, IL4, IL6
